Source: Rummagene, which extracts columns of genes from supplementary tables. Genes are given as human symbols even where the study used another organism, and not in the table's order.

Genes (152): A3GALT2, ABCA1, ABCA2, ABCB1, ABCB4, ABCC1, ACER1, ACER2, ACER3, ALDH3A2, ALDH3B1, ALDH3B2, ARSA, ARSB, ARSD, ARSF, ARSG, ARSH, ARSI, ARSJ, ARSK, ARSL, ASAH1, ASAH2, B3GALNT1, B3GALT1, B3GALT2, B3GALT4, B3GNT5, B4GALNT1, B4GALT1, B4GALT3, B4GALT4, B4GALT6, CCN1, CDK2, CDK4, CDKN1A, CERK, CERS1, CERS2, CERS3, CERS4, CERS5, CERS6, CERT1, CPTP, CSNK1G2, CTSA, DEGS1, DEGS2, E2F1, ENPP7, ESYT1, ESYT2, ESYT3, FA2H, FUCA1, FUT1, FUT2, FUT3, FUT5, GAL3ST1, GALC, GBA1, GBA2, GLA, GLB1, GLB1L, GLTP, GLTPD2, GM2A, GPR6, HEXA, HEXB, KDSR, MAPK1, MTOR, MTTP, NAGA, NEU1, NEU2, NEU3, NEU4, ORMDL1, ORMDL2, ORMDL3, OSBP, PITPNB, PLA2G6, PLCB1, PLEKHA8, PLPP1, PLPP2, PLPP3, PLTP, PPM1L, PPP1CA, PPP2CA, PRKAA1, PRKCA, PRKCB, PRKCD, PRKD1, PRKD2, PRKD3, PSAP, RB1, RPP38, S1PR1, S1PR2, S1PR3, S1PR4, S1PR5, SAMD8, SERINC1, SGMS1, SGMS2, SGPL1, SGPP1, SGPP2, SIRT3, SLC33A1, SMPD1, SMPD2, SMPD3, SMPD4, SPHK1, SPHK2, SPNS2, SPTLC1, SPTLC2, SPTLC3, SPTSSA, SPTSSB, ST3GAL1, ST3GAL2, ST3GAL4, ST3GAL5, ST6GALNAC6, ST8SIA1, ST8SIA3, ST8SIA5, ST8SIA6, STS, SUMF1, SUMF2, TERT, UGCG, UGT8, VAPA, VAPB
Column: 12885_2024_13114_MOESM8_ESM.xlsx-sphingolipid-related_gene_sets-WP_SPHINGOLIPID_PATHWAY

Genes (151): A3GALT2, ABCA1, ABCA2, ABCB1, ABCB4, ABCC1, ACER1, ACER2, ACER3, ALDH3A2, ALDH3B1, ALDH3B2, ARSA, ARSB, ARSD, ARSF, ARSG, ARSH, ARSI, ARSJ, ARSK, ARSL, ASAH1, ASAH2, B3GALNT1, B3GALT1, B3GALT2, B3GALT4, B3GNT5, B4GALNT1, B4GALT1, B4GALT3, B4GALT4, B4GALT6, CCN1, CDK2, CDK4, CDKN1A, CERK, CERS1, CERS2, CERS3, CERS4, CERS5, CERS6, CPTP, CSNK1G2, CTSA, DEGS1, DEGS2, E2F1, ENPP7, ESYT1, ESYT2, ESYT3, FA2H, FUCA1, FUT1, FUT2, FUT3, FUT5, GAL3ST1, GALC, GBA1, GBA2, GLA, GLB1, GLB1L, GLTP, GLTPD2, GM2A, GPR6, HEXA, HEXB, KDSR, MAPK1, MTOR, MTTP, NAGA, NEU1, NEU2, NEU3, NEU4, ORMDL1, ORMDL2, ORMDL3, OSBP, PITPNB, PLA2G6, PLCB1, PLEKHA8, PLPP1, PLPP2, PLPP3, PLTP, PPM1L, PPP1CA, PPP2CA, PRKAA1, PRKCA, PRKCB, PRKCD, PRKD1, PRKD2, PRKD3, PSAP, RB1, RPP38, S1PR1, S1PR2, S1PR3, S1PR4, S1PR5, SAMD8, SERINC1, SGMS1, SGMS2, SGPL1, SGPP1, SGPP2, SIRT3, SLC33A1, SMPD1, SMPD2, SMPD3, SMPD4, SPHK1, SPHK2, SPNS2, SPTLC1, SPTLC2, SPTLC3, SPTSSA, SPTSSB, ST3GAL1, ST3GAL2, ST3GAL4, ST3GAL5, ST6GALNAC6, ST8SIA1, ST8SIA3, ST8SIA5, ST8SIA6, STS, SUMF1, SUMF2, TERT, UGCG, UGT8, VAPA, VAPB
Column: 12885_2024_13114_MOESM8_ESM.xlsx-sphingolipid-related_genes-CERT1

Genes (142): ACSL5, AHNAK2, ANKRD22, ANLN, ANXA3, APLP1, APOH, ARL14, B3GNT3, BAIAP2L1, BCL2L15, BEX1, C19orf33, CAPN5, CDH3, CEACAM6, CHGA, CHGB, CLDN4, CLIC3, CLU, COL17A1, CORO2A, CST1, CTNND2, CYP2C18, CYP2S1, DHRS9, DKK1, ECT2, EPHA2, EPS8L1, EPS8L3, ERN2, FA2H, FERMT1, FGFBP1, FOXQ1, FUT2, FUT3, FXYD3, GALNT5, GCNT3, GJB2, GPR87, GPRC5A, GPX3, GSDMB, HK2, HKDC1, IFI27, IGF2BP3, IL1RN, INPP4B, ITGA2, ITGA3, ITGB4, ITGB6, KCNJ16, KCNK1, KCNK3, KCNN4, KIF1A, KLF5, KLK10, KRT17, KRT19, KRT7, LAMA3, LAMB3, LAMC2, LCN2, LEMD1, LGALS4, LIPH, LMO7, MAL2, MET, MLPH, MMP1, MSLN, MST1R, MUC1, MUC16, MUC4, MYEOV, NMU, NQO1, NR1I2, NTRK2, OSBPL3, PAK3, PCSK1N, PHLDA2, PLA2G10, PLAC8, PLEK2, PLS1, POF1B, PPARG, PPP1R1A, PRSS8, PSCA, PTK6, PTPRN, PTPRR, RAB25, RHBDL2, S100A14, S100P, SCEL, SCG2, SDR16C5, SERPINA6, SERPINB5, SFN, SFRP1, SFTA2, SLC2A1, SLCO4A1, SPDEF, SPRR1A, SPRR1B, SPRR3, ST6GALNAC1, STYK1, SULT1B1, SYT4, TCEAL2, TMC5, TMC7, TMEM92, TMPRSS4, TNS4, TRIM29, TRIM31, TSPAN1, TSPAN7, VILL, VSIG2, XDH, ZG16B
Column: 12885_2024_13114_MOESM9_ESM.xlsx-Univariable_Cox_regression-gene

Paper: PMC11531184
